Paper: PMC12404719
Source: Rummagene, which extracts columns of genes from supplementary tables. Genes are given as human symbols even where the study used another organism, and not in the table's order.

Column: awaf167_supplementary_data.pdf-9-Unnamed_2
Genes (11): TNFRSF9, IL3RA, CD69, PTPRC, IL7R, CD14, KLRG1, CD4, CD19, CLEC4C, CCR2

Column: awaf167_supplementary_data.pdf-10-CD1c_BDCA1
Genes (13): CCR7, ENTPD1, CD27, NT5E, B3GAT1, CTLA4, CXCR3, CD38, FAS, CD28, CD44, CCR4, PTPRC

Column: awaf167_supplementary_data.pdf-12-Fluorochrome
Genes (19): B3GAT1, TNF, GZMB, IL4, TNFRSF4, NCAM1, IL17A, IL10, KLRG1, IL6, IL2, CCR7, CXCR5, CD8A, IL13, FAS, CTLA4, CD27, CD4
